Paper: PMC12629434
Gene lists read by software from the paper's tables and supplementary files (Rummagene). Names were converted to human gene symbols, whatever the organism studied; row order is not kept.

Column: pone.0336244.s001.xlsx-S1_Table_NRGs-Gene_Symbol
Genes (127): ADA2 AKT1 AKT2 ALPL ATG7 BST1 C5 C5AR1 CAMP CD93 CDC42 CEACAM3 CGAS CHIT1 CLEC5A CLEC6A CPPED1 CREB5 CRISPLD2 CSF3 CSF3R CTSG CXCL8 CXCR1 CXCR2 CYBB CYP4F3 DDIT4 DNASE1 DUOX2 DYSF ELANE ENTPD4 ERN1 F12 F3 FAS FCAR FCGR2A FCGR3A FCGR3B FN1 FPR1 FPR2 G0S2 GSDMB GSDMD HABP2 HIF1A HMGB1 HPSE IL17A IL1B IL33 IL6 IL9 INPP5D IRAK4 IRF5 ITGA2B ITGAM ITGB2 KCNJ15 KCNN3 KLF2 LGALS3 LILRB2 LRG1 MAP3K7 MAPK1 MAPK3 MDK MGAM MIF MME MMP2 MMP9 MPO MTOR NLRP3 NR1H4 ORM1 P2RY14 PADI2 PADI4 PDE4A PDE4B PFKL PIK3CA PIK3CD PIK3CG PLAUR PROC PRTN3 PTAFR PTEN PTK2B PTPN22 RIPK1 RIPK3 S100A11 S100A12 S100A8 S100A9 SDC1 SELL SELP SELPLG SERPINA1 SERPINB1 SIGLEC14 SIGLEC5 SLC22A4 SLC25A37 SLC44A2 STAT1 SYK TECPR2 TLR2 TLR4 TLR7 TLR8 TNF TNFRSF10C TNFSF10 TRAF3IP2 VWF

Column: pone.0336244.s002.xlsx-S2_Table_DEGs-Unnamed_0; pone.0336244.s002.xlsx-S2_Table_DEGs-gene_symbol
Genes (593): ABCA13 ABCD2 ABCG2 ACER3 ACSL1 ACSL4 ACTB ADA2 ADAM9 ADAMTS3 ADCY3 ADGRE1 ADGRE3 ADGRG3 ADIPOR1 ADM AGAP4 AGAP6 AGFG1 AGTPBP1 AHSP AIM2 ALAS2 ALPL ANKRD22 ANKRD36 ANKRD36B ANKRD36C ANLN ANXA1 ANXA3 AP5B1 APEX1 APOA2 ARG1 ARG2 ARHGDIB ARL4A ARL4C ARRB1 ASPH ATM ATP11B ATP2B1 ATP6V1C1 ATP8B4 ATP9A AZI2 AZU1 B2M B3GNT5 B4GALT5 BACH2 BAZ1A BCAT1 BCL11B BCL2 BCL2A1 BCL6 BMX BPGM BST1 BTN3A1 BTN3A2 BTN3A3 C16orf54 C1QA C1QB C1QC C3AR1 CA1 CA2 CA4 CAMK4 CAMP CARD6 CASP5 CASS4 CBLB CCL5 CCNA1 CCPG1 CCR1 CCR3 CCR7 CD163 CD177 CD2 CD24 CD247 CD27 CD274 CD28 CD37 CD3D CD3E CD3G CD4 CD40LG CD5 CD52 CD53 CD55 CD58 CD59 CD6 CD63 CD74 CD79A CD96 CDADC1 CDC42EP3 CEACAM1 CEACAM6 CEACAM8 CEBPD CELF2 CEP55 CHI3L1 CHIT1 CHPT1 CIRBP CISD2 CKAP4 CLC CLEC1B CLEC2D CLEC4D CLEC4E CLEC5A CLIC2 CNIH4 CPD CPEB4 CPPED1 CR1 CR1L CRISP3 CSGALNACT2 CST7 CTNNAL1 CTSG CTSS CTSW CX3CR1 CXCR1 CXCR2 CYP1B1 CYSTM1 CYYR1 DAAM2 DACH1 DAZAP2 DCAF12 DDAH2 DDX17 DDX24 DDX5 DEFA4 DENND2D DGKA DHRS9 DOCK10 DPY19L3 DRAM1 DSC2 DYNLT5 DYSF ECHDC3 EEF1A1 EEF2 EEIG1 EIF1AY EIF4B ELANE ELP2 EMILIN2 EMP3 ENTPD7 ERFE ERLIN1 ESYT1 ETS1 ETS2 EXOC6 EXOSC4 F5 FAM117B FAM20A FAR1 FAR2 FBXO6 FCAR FCER1A FCER1G FCGR1A FCGR3B FCMR FCRL3 FEM1C FFAR2 FGD4 FGF13 FGFBP2 FGL2 FKBP5 FLOT1 FLOT2 FOLR3 FPR2 FTH1 FTL FYN G0S2 GADD45A GALNT14 GALNT2 GAS7 GBP4 GBP5 GCA GCLM GGH GIMAP1 GIMAP4 GIMAP7 GK GK3 GNLY GNS GOLGA8A GPR160 GPR174 GPR18 GPR183 GPR84 GRB10 GRN GYG1 GYPA GYPB GZMB GZMH GZMK H1-4 H2BC5 HBB HBZ HCAR3 HEPACAM2 HGF HIP1 HK3 HLA-B HLA-C HLA-DMA HLA-DMB HLA-DPA1 HLA-DQA1 HLA-DRA HLA-DRB4 HLA-E HMGB2 HNRNPA1 HP HPGD HPSE HYDIN ICOS IDI1 IFI27 IFI6 IFIT1 IFIT2 IFITM2 IFITM3 IFNGR1 IKZF3 IL10RA IL18R1 IL18RAP IL1R1 IL1R2 IL1RAP IL1RN IL2RB IL7R INHBA IRAG1 IRAK3 ITGA4 ITGA7 ITGAL ITGAM ITGB7 ITK ITM2B JAK1 JAK2 KBTBD7 KCNA3 KCNE1 KIF11 KIF1B KL KLF12 KLF2 KLHL2 KLRB1 KLRC4 KLRD1 KLRF1 KLRG1 KMT2A KREMEN1 LACTB LAPTM5 LCK LCN2 LDB1 LDHA LDHB LEF1 LILRA3 LILRA5 LILRA6 LIMK2 LIN7A LMNB1 LMO2 LOC728392 LRG1 LRRN1 LTB LTB4R LTF LY96 LYZ MACIR MAN1A1 MANSC1 MAP2K6 MAP3K20 MAPK14 MBNL1 MBOAT2 MCL1 MCTP1 MCTP2 MERTK METTL9 MGAM MKNK1 MME MMP9 MMRN1 MNDA MOB3A MPEG1 MPO MS4A1 MS4A3 MS4A4A MSN NABP1 NAIP NBPF20 NCF1 NCOA4 NCOR2 NDUFB3 NEDD4 NELL2 NFATC2 NFIL3 NLRC4 NLRP1 NME8 NQO2 NRN1 NSUN7 NUP210 NUSAP1 OAZ1 OGFRL1 OGT OLAH OLFM4 OLR1 OPLAH ORM1 OSCAR OTULINL OXNAD1 P2RY10 PABPC1 PADI4 PARP15 PCOLCE2 PDCD4 PDGFC PDSS1 PFKFB2 PFKFB3 PGLYRP1 PHOSPHO1 PHTF1 PI3 PILRA PIM2 PIWIL4 PLA2G4A PLBD1 PLIN3 PLSCR1 PNRC1 POC1B POR PPIB PPP1R3D PRC1 PRDM5 PRF1 PRKCH PRKCQ PROK2 PROS1 PRTN3 PRUNE2 PSAP PSTPIP2 PTGDR PTPRC PTX3 PYGL PYHIN1 QPCT R3HDM4 RAB13 RAB27A RAB32 RAB7A RARA RASA3 RASGRP1 RCAN3 RETN RGL4 RHAG RHOU RIPOR2 RNASE1 RNASE2 RNASE3 ROPN1L RORA RPL19 RPL8 RPLP2 RPS11 RPS15 RPS16 RPS28 RPS4X RPS6KA5 RRAGD RRM2 S100A11 S100A12 S100A8 S100P SAMHD1 SAMSN1 SCML4 SDHAF3 SELL SELP SERINC5 SERPINB1 SERPINB10 SERPINB2 SERPING1 SH2D1B SH3GLB1 SHOC1 SIDT1 SIPA1L2 SIRPG SKAP1 SLAMF6 SLC1A3 SLC22A15 SLC22A4 SLC25A39 SLC25A40 SLC25A6 SLC26A8 SLC28A3 SLC2A3 SLC37A3 SLC38A1 SLC40A1 SLC44A2 SLC51A SLC7A6 SLFN5 SLPI SMCHD1 SMN1 SMPDL3A SOCS3 SORL1 SORT1 SPTLC2 SQOR SRGN SRPK1 ST6GAL1 ST6GALNAC3 STAT4 STOM STRADB SUCNR1 SULF2 SULT1B1 TAGAP TAGLN2 TARP TBC1D8 TC2N TCF7 TCN1 TDRD9 TESPA1 THBS1 THEMIS TIFA TLE5 TLR2 TLR5 TLR8 TMCC2 TMEM260 TMSB10 TMSB4X TMT1B TNFAIP2 TNFAIP6 TNFRSF1B TNFSF13B TOP2A TP53I3 TPST1 TRAF5 TRANK1 TRAT1 TREM1 TRIQK TSPAN2 TSPO TTK TUBA1B TUG1 TXK TXN TXNIP TYROBP UBA52 UBASH3A UBC UGCG UPP1 UTRN UTS2 VMP1 VNN1 VPS9D1 VSIG1 VSIG4 VSTM1 WDFY3 WFDC1 WIPI1 WSB1 XK YBX3 YOD1 ZDHHC19 ZDHHC20 ZFP36 ZFP36L2 ZNF438 ZNF831

Column: pone.0336244.s003.xlsx-S3_Table_NRDEGs-NETosis_AND_DEGs
Genes (36): ALPL BST1 CAMP CHIT1 CLEC5A CPPED1 CTSG CXCR1 CXCR2 DYSF ELANE FCAR FCGR3B FPR2 G0S2 HPSE ITGAM KLF2 LRG1 MGAM MME MMP9 MPO ORM1 PADI4 PRTN3 S100A11 S100A12 S100A8 SELL SELP SERPINB1 SLC22A4 SLC44A2 TLR2 TLR8

Column: pone.0336244.s004.xlsx-S4_Table_NRDEGs_PPI-node1
Genes (19): CAMP CLEC5A CTSG CXCR1 CXCR2 ELANE FCAR FCGR3B FPR2 ITGAM KLF2 MMP9 MPO PADI4 PRTN3 S100A12 S100A8 SELL TLR2

Column: pone.0336244.s004.xlsx-S4_Table_NRDEGs_PPI-node2
Genes (19): CTSG CXCR2 ELANE FCGR3B FPR2 ITGAM MGAM MMP9 MPO PADI4 PRTN3 S100A12 S100A8 SELL SELP SERPINB1 SLC22A4 TLR2 TLR8

Column: pone.0336244.s005.xlsx-S5_Table_mRNA-miRNA-mRNA
Genes (8): CAMP CTSG CXCR2 ELANE ITGAM MMP9 MPO PRTN3

Column: pone.0336244.s006.xlsx-S6_Table_mRNA-TF-mRNA
Genes (6): CTSG CXCR2 FCGR3B ITGAM MMP9 MPO

Column: pone.0336244.s006.xlsx-S6_Table_mRNA-TF-TF
Genes (27): ATF4 BACH1 CEBPA CEBPB CTCF EP300 FLI1 FOXA1 GATA1 GATA2 MAFK MAX MYB NFE2 NRF1 RAD21 RELA RUNX1 RUNX1T1 SMC3 SPI1 STAG1 TAL1 TCF12 TEAD4 TFAP2C ZNF143
